Paper: PMC9418744 (part 1 of 2)
Source: Rummagene, which extracts columns of genes from supplementary tables. Genes are given as human symbols even where the study used another organism, and not in the table's order.

Column: mmc2.xlsx-TBI_Healthy_Vs_Vehicle-Unnamed_2
Caption: Document S2. Tables S1–S29
Genes (889): ABTB2, ACACB, ACAP1, ACE, ACER2, ACKR2, ACO1, ACOD1, ACP5, ACSBG1, ACSM3, ADAM19, ADAM22, ADAM8, ADAMTS12, ADAMTSL2, ADCY7, ADGRD1, ADGRE5, ADGRG5, ADGRL3, ADGRL4, ADHFE1, ADM, AEN, AGAP2, AGXT2, AHNAK2, AKAP5, AKNA, ALAS2, ALCAM, ALDH1A3, ALDH1L1, ANGPT2, ANGPTL7, ANKRA2, ANKRD24, ANKRD50, ANKRD65, ANLN, ANO4, ANXA9, AOX1, AP3B2, APLNR, APOA1, APOB, APOBEC3A, APOBEC3B, APOBEC3H, APOL1, ARHGAP11A, ARHGAP15, ARHGAP20, ARHGAP30, ARHGAP4, ARHGAP9, ARHGEF40, ARHGEF6, ARL4A, ARPP21, ART5, ASCC3, ASPM, ATP2A3, ATRX, AUNIP, AURKA, B4GALT6, BACH2, BANK1, BAX, BBC3, BCO2, BDKRB2, BEX1, BICDL1, BIN2, BIRC5, BMP5, BMP7, BMPR2, BNIP3, BNIPL, BPI, BRCA1, BTLA, BUB1, BUB1B, C17orf113, C1QA, C2, C4BPB, CA6, CA9, CABYR, CACHD1, CALHM5, CAMK4, CARD11, CARMIL2, CARMIL3, CASS4, CATSPERG, CBARP, CCDC180, CCDC197, CCDC8, CCL2, CCL4L1, CCL5, CCN3, CCN5, CCNB1, CCNB2, CCNG1, CCNJL, CCR3, CCR5, CCR6, CCR7, CD163L1, CD19, CD1C, CD2, CD226, CD247, CD28, CD300A, CD300LB, CD300LD, CD300LG, CD320, CD37, CD3D, CD3E, CD3G, CD40LG, CD48, CD6, CD7, CD74, CD79A, CD79B, CD84, CD8A, CD8B, CD96, CDC50A, CDC6, CDCA2, CDCA3, CDCA7, CDCA8, CDH18, CDH8, CDK1, CDKL1, CDKL5, CDKN1A, CDKN3, CDT1, CEMIP, CENPE, CENPF, CENPT, CENPU, CEP350, CEP55, CETP, CFAP92, CHST2, CIP2A, CKAP2, CKS2, CLDN1, CLDN10, CLEC2B, CLEC2D, CLEC6A, CLSTN2, CLTRN, CNGA3, COL11A1, CORO1A, CORO6, COTL1, COX20, CPT1C, CR2, CRACR2A, CRACR2B, CREB3L2, CRISP3, CSDC2, CSF2RB, CSF3R, CST7, CTLA4, CTSF, CTSW, CX3CR1, CXCL8, CXCR1, CXCR2, CXCR3, CXCR6, CYP1A1, CYP1B1, CYP24A1, CYTIP, DAPP1, DBP, DCP1B, DDIT4, DEF6, DENND1C, DEPDC1, DEPTOR, DGAT2, DHRS2, DHRS9, DIAPH2, DIRAS2, DISP1, DKK1, DKK2, DLGAP5, DMXL2, DNAJC21, DNMT3B, DOCK10, DOCK2, DPRX, DRC10, DRC11, DSP, DTL, DUOX1, DUOXA1, DUSP2, E2F1, E2F2, E2F8, EAF2, EDA2R, EDN3, EDNRB, EFCC1, EFNA5, EFNB2, ELOVL6, EME1, EML2, EML5, ENPP6, ENTPD3, EOMES, EPB41L4A, EPB41L5, EPB42, EPHA2, EPHX2, ERBB4, ERCC6L, ESM1, ESPL1, ETS1, EVA1C, EVI2B, EXO1, EZH2, F2RL1, F2RL3, F3, FAM110C, FAM111B, FAM117B, FAM171B, FAM181B, FAM78A, FASLG, FAT4, FBN2, FCHO1, FCRL1, FCRL3, FCRL5, FCRL6, FDXR, FER, FGD1, FGD2, FGD3, FGF9, FILIP1, FLT3LG, FMNL1, FNDC5, FOSL1, FOXF1, FOXM1, FRAT1, FREM1, FSTL3, FYB1, G0S2, GADD45A, GALE, GALNT15, GASK1A, GASK1B, GCNT1, GDF15, GDF5, GFI1, GFPT2, GFRA2, GGT5, GIMAP4, GIMAP7, GIMAP8, GJA4, GJA5, GJB6, GLCCI1, GLDN, GMIP, GNA14, GNG2, GNLY, GNMT, GOLT1A, GPC3, GPR132, GPR137C, GPR141, GPR171, GPR174, GPR18, GPR183, GPR34, GPR65, GPSM3, GPX1, GPX3, GRAMD1B, GRAP2, GRIN2C, GRK6, GSG1L, GULP1, GYPA, GZMA, GZMB, GZMK, GZMM, HACD1, HAS1, HASPIN, HBB, HCLS1, HCST, HEATR9, HEMGN, HEY1, HGF, HHAT, HJURP, HLX, HMMR, HSD11B2, HSH2D, HSPA4L, HSPB8, HTR1E, ICOS, IDH2, IER5, IFNG, IGFBP2, IGFBP6, IGFL3, IGSF10, IGSF9, IKZF1, IKZF2, IKZF3, IL10RA, IL12RB1, IL12RB2, IL18, IL18RAP, IL1R2, IL2RB, IL2RG, INPP1, INPP5D, IPCEF1, IQGAP3, IRF4, ISCU, ISG20, ISYNA1, ITGA10, ITGA2B, ITGA4, ITGAL, ITGB7, ITIH5, ITK, ITLN1, JAKMIP1, JAML, KANK1, KCNA3, KCNJ15, KDM7A, KIF11, KIF14, KIF15, KIF20B, KIF21B, KIF23, KIF26A, KIF2C, KIF4A, KIFC1, KLF12, KLHDC7A, KLHDC8A, KLHL5, KLK10, KLK11, KLK8, KLRB1, KLRD1, KLRF1, KLRG1, KLRK1, KMO, KNL1, KNSTRN, KNTC1, KRT16, KRT19, KRT5, KYAT1, LAD1, LAMB4, LAPTM5, LARGE2, LAT, LAT2, LAX1, LCK, LCMT2, LCN15, LCN8, LCOR, LCP2, LGI3, LGR5, LIFR, LIMD2, LMNB1, LOX, LPAR5, LRRC23, LRRC8A, LRRN4, LRRN4CL, LSP1, LTB, MAB21L3, MAFK, MAMDC2, MAP4K1, MAP4K2, MAPK4, MAST3, MATK, MATN3, MBNL3, MCM10, MCM3, MCMDC2, MDGA1, MDM2, MEDAG, MEFV, MEGF9, MELK, MFAP3L, MFAP4, MFAP5, MGAM, MKI67, MLPH, MMP19, MMP24, MMP25, MMP9, MPIG6B, MPO, MRC2, MS4A1, MS4A4A, MS4A6E, MSLN, MXD1, MXD3, MYBL2, MYO1F, MYO1G, MYOC, MZB1, NADSYN1, NAIP, NCAPG, NCF1, NCF2, NCKAP1L, NCKAP5, NCOR2, NCR1, NCR3, NDC80, NECTIN4, NEFL, NEFM, NEK2, NETO2, NFAM1, NFE2, NHERF4, NKG7, NLRC3, NLRP1, NLRP12, NLRP3, NMU, NOTUM, NOX4, NPAS2, NR0B2, NRBP2, NRROS, NUDT11, NUF2, NUSAP1, NXF3, OAZ3, OMD, OPRK1, ORM1, OSM, OXER1, P2RX7, P2RY10, P2RY6, P2RY8, PAG1, PAPLN, PAPPA, PARVG, PATL2, PBK, PCDH17, PCED1B, PCLAF, PCNA, PCOLCE2, PDE4D, PDE5A, PDE7B, PDE9A, PDGFC, PDK3, PGC, PHKG1, PHLDA3, PHYHD1, PHYHIP, PI16, PI3, PIDD1, PIK3R5, PKHD1L1, PKP1, PLA1A, PLA2G2A, PLA2G4B, PLA2R1, PLAT, PLBD1, PLCB2, PLCB4, PLCD3, PLCL2, PLEK, PLEKHA7, PLK4, PLLP, PLTP, PLXNA2, PLXNA4, PLXNB2, PLXNC1, PNMA8A, PODN, POLE, POLH, POLQ, PPBP, PPM1D, PPP1R1B, PPY, PRCP, PRDM1, PREX1, PRF1, PRG4, PRKCB, PRLR, PROCR, PROM1, PROM2, PRR11, PSAPL1, PSD2, PSTPIP1, PTGIS, PTP4A1, PTP4A3, PTPN22, PTPN4, PTPN7, PTPRC, PTPRCAP, PTPRD, PURB, PYGM, PYHIN1, RAB11FIP3, RAB11FIP4, RAB37, RAD51, RAD51AP1, RAD54L, RAG1, RAMP1, RANBP3L, RAP1GAP2, RASAL3, RASGEF1A, RASGRP1, RASGRP2, RASL11B, RASSF5, RASSF6, RBIS, RBM38, RC3H1, RCAN2, RECK, RGS18, RGS2, RGS9, RHAG, RHOH, RHOU, RIPOR2, RPL22L1, RPL35, RPS15A, RPS19, RPS27A, RPS27L, RRAD, RRM2, RRM2B, RSPO2, RTKN2, RUBCNL, RUNX1T1, RUNX3, RUSC2, RXFP2, S100A4, S100A8, S1PR5, SAMD3, SANBR, SASH3, SCNN1A, SDC4, SDK2, SELENOK, SELL, SELPLG, SEMA3G, SEMA4D, SEMA6B, SEMA6D, SEPTIN6, SERINC2, SERPINA3, SERPINB10, SERPINB2, SERPINB5, SERPINB8, SERPINE1, SERPINF2, SESN1, SESN2, SETX, SGCD, SGO1, SGO2, SGPP2, SH2D1B, SH2D2A, SHC2, SHCBP1, SHMT1, SIGLEC10, SIGLEC14, SIRPG, SIT1, SIX1, SLA2, SLAMF1, SLAMF6, SLAMF7, SLC12A4, SLC16A1, SLC1A1, SLC24A4, SLC25A34, SLC25A53, SLC26A11, SLC2A6, SLC30A1, SLC4A1, SLC52A1, SLC7A4, SLC8A1, SLFN12L, SLITRK6, SLPI, SLURP2, SMAP2, SMIM31, SMIM43, SMIM5, SMPD3, SNAP91, SNX22, SORBS2, SORCS2, SORL1, SOSTDC1, SPACA5, SPAG5, SPC25, SPINK2, SPMIP8, SPN, SPON2, SPSB1, SRR, ST6GALNAC2, ST6GALNAC5, ST8SIA4, STAB1, STAG3, STAMBPL1, STEAP1, STEAP3, STK17B, STX19, SULF2, SYK, SYT13, SYT7, SYTL3, TACC3, TAOK1, TBC1D10C, TBC1D16, TBC1D31, TBX2, TBX21, TBX3, TCF7, TEC, TESC, TESPA1, TET1, TET2, TEX9, TF, TGM1, THEMIS, TIE1, TIFAB, TIGIT, TIMP1, TK1, TLR10, TM4SF1, TM7SF3, TMC8, TMEM144, TMEM156, TMEM236, TMEM256, TMEM278, TMEM71, TMIGD3, TMPRSS9, TMT1A, TNFRSF10A, TNFRSF10B, TNFRSF11B, TNFRSF25, TNFRSF6B, TNFSF13B, TNNI1, TNNT2, TOP2A, TOX, TP53INP1, TRABD2A, TRAF3IP3, TRAT1, TREM2, TREML2, TRERF1, TRIAP1, TRIM29, TRIM67, TRIP6, TRNP1, TROAP, TRPS1, TSPAN32, TSPAN33, TSPYL2, TTC24, TTC39C, TTK, TUBB1, TUT7, TYMS, UBASH3A, UNC5C, UPK1B, USF3, USP2, VAV1, VIPR2, VNN2, VSIG4, VSTM4, VWCE, VXN, WAS, WDFY4, WNK3, WT1, XCL1, XCR1, XG, XRCC2, YPEL4, ZAP70, ZBP1, ZC3HAV1, ZGRF1, ZMAT3, ZMYND10, ZNF292, ZNF385C, ZNF483, ZNF711, ZWINT

Column: mmc2.xlsx-TBI_Healthy_vs_GT3-Unnamed_2
Caption: Document S2. Tables S1–S29
Genes (1038): ABAT, ABCA1, ABCA7, ABCC6, ACACB, ACAP1, ACE, ACER2, ACKR1, ACO1, ACOT11, ACSBG1, ACSM3, ADAM19, ADAM22, ADAM8, ADAMTS12, ADAMTS3, ADAMTSL2, ADCYAP1R1, ADGRE5, ADGRG1, ADGRG5, ADGRL4, ADHFE1, ADM, AEN, AGAP2, AGXT2, AHNAK2, AIF1L, AKAP5, AKNA, ALAS2, ALCAM, ALDH1L1, ALDH6A1, ALKAL1, AMN1, AMPD3, ANGPT2, ANKRA2, ANKRD2, ANKRD24, ANKRD37, ANKRD50, ANKRD6, ANKRD65, ANLN, ANXA9, AOX1, AP3B2, APBB1IP, APLNR, APOA1, APOBEC3A, APOBEC3F, APOBEC3H, AQP9, ARHGAP11A, ARHGAP15, ARHGAP20, ARHGAP4, ARHGAP9, ARHGDIB, ARHGEF15, ARHGEF39, ARHGEF40, ARHGEF6, ARL4A, ARMC12, ART5, ASCC3, ASIP, ASPG, ASPHD2, ASPM, ASPN, ASTL, ATOH8, ATP13A4, ATP2A3, ATP2C2, ATP8A1, ATRX, AURKA, B3GALT2, B3GALT9, B4GALT6, BAALC, BANK1, BAX, BBC3, BBS4, BCL6, BDP1, BEX1, BIRC5, BMP3, BMP7, BMPR2, BNIP3, BTLA, BUB1, BUB1B, C11orf52, C1QA, C1QB, C2, C4BPB, C7, CA6, CABYR, CACNA1F, CACNA1H, CALR3, CAMK1D, CAMK4, CAMP, CAPN8, CARD11, CARMIL2, CARMIL3, CASS4, CATSPERG, CBS, CCDC121, CCDC197, CCDC8, CCDC92, CCL19, CCL2, CCL4L1, CCL5, CCN2, CCN5, CCNB1, CCNB2, CCNE2, CCNG1, CCNJL, CCR3, CCR5, CCR6, CCR7, CD101, CD163L1, CD19, CD1C, CD2, CD226, CD247, CD28, CD300H, CD300LB, CD3D, CD3E, CD3G, CD40LG, CD55, CD5L, CD6, CD7, CD74, CD79A, CD79B, CD84, CD8A, CD8B, CD96, CDC20, CDC25B, CDC6, CDCA2, CDCA3, CDCA7, CDCA8, CDH18, CDH8, CDK1, CDK6, CDKL5, CDKN1A, CDKN3, CDO1, CDYL2, CEBPD, CEMIP, CENPE, CENPF, CENPT, CENPW, CEP350, CEP55, CETP, CFAP92, CHAF1A, CHI3L2, CHRNA2, CHRNA7, CHST2, CHST9, CIITA, CIMAP1B, CIP2A, CIT, CKAP2, CKAP2L, CKS2, CLDN1, CLDN10, CLEC10A, CLEC1B, CLEC2B, CLEC2D, CLSTN2, CLTRN, CMA1, CMKLR1, CNIH3, CNTN1, CNTN5, CORO1A, CORO2B, COTL1, CPPED1, CR2, CRACR2A, CRACR2B, CREB3L2, CSF2RB, CSMD2, CST6, CST7, CTH, CTLA4, CTNNAL1, CTSV, CTSW, CTTNBP2, CX3CR1, CXCL14, CXCL9, CXCR1, CXCR2, CXCR3, CXCR6, CYP17A1, CYP1A1, CYP1B1, CYTH4, CYTIP, DACH1, DAPP1, DBP, DCC, DCN, DCP1B, DDIT4, DEF6, DEFB1, DENND1C, DEPDC1, DEPTOR, DGKH, DHRS2, DHRS3, DHRS9, DIAPH2, DIPK1B, DISP1, DIXDC1, DKK1, DLEC1, DLGAP5, DMKN, DNAAF4, DNAI3, DNAJC21, DNASE1L3, DNER, DOCK10, DOK4, DRC11, DTL, DUSP2, DYNC1LI1, E2F1, E2F2, EAF2, ECEL1, ECHDC2, EDA2R, EDAR, EDNRB, EFCC1, EFNB2, EHD3, ELK4, EME1, EML2, EML5, ENPP6, ENTPD3, EOMES, EPB41L5, EPHA2, EPHB1, EPHX2, ERAP2, ERCC6L, ETFBKMT, ETNK2, ETS1, ETV4, EVA1C, EVI2B, EXO1, EZH2, F2RL3, F3, F8, FAM107A, FAM111B, FAM117B, FAM135A, FAM171B, FAM78A, FANCA, FANCI, FASLG, FAT4, FBN2, FBP1, FBXO31, FCAMR, FCHO1, FCN1, FCRL1, FCRL6, FDXR, FER, FFAR2, FGF2, FGGY, FILIP1, FKBP5, FLT3LG, FMNL1, FNBP1, FOLH1, FOSL1, FOXM1, FOXO4, FRAS1, FSTL3, FUT7, FXN, FYB1, G0S2, GADD45A, GAL3ST1, GALNT15, GAN, GASK1B, GBP3, GBP7, GCNT1, GDF15, GFI1, GFRA2, GGH, GGT5, GIMAP2, GIMAP4, GIMAP7, GIMAP8, GJA4, GJB4, GLDN, GLIS3, GMIP, GNA14, GNAZ, GNG2, GNMT, GOLT1A, GPC1, GPC3, GPR132, GPR141, GPR155, GPR171, GPR174, GPR18, GPR183, GPR34, GPR37L1, GPR65, GPSM3, GPT2, GPX1, GPX3, GRAP2, GRIN2C, GRK6, GSDME, GYPA, GZMA, GZMB, GZMK, GZMM, H1-2, HAL, HASPIN, HBB, HCLS1, HCST, HDX, HECW2, HEMGN, HEY1, HGF, HHAT, HJURP, HLX, HMCN1, HMMR, HOMER1, HOPX, HRH2, HSD11B2, HSPA4L, HTR1E, HTRA3, HYCC2, ICOS, IDH2, IDNK, IFNG, IFT25, IGF2, IGFBP2, IGFBP3, IGFBP6, IKZF1, IKZF2, IKZF3, IL10RA, IL12RB1, IL18, IL18RAP, IL1R2, IL21R, IL2RB, IL2RG, IL33R, INCENP, INHA, INO80D, INPP4B, INPP5D, INSYN2A, IPCEF1, IQGAP3, IRF1, IRF4, IRX3, ISCU, ITGA10, ITGA2B, ITGA4, ITGAL, ITGB2, ITGB7, ITK, JAKMIP1, JAML, JUN, KANK1, KCNA3, KCNJ15, KCNMB3, KCNQ1, KCTD1, KDM5A, KIAA0040, KIF11, KIF14, KIF15, KIF18A, KIF21B, KIF23, KIF26A, KIF2C, KIF4A, KIF7, KIFC1, KIT, KLF12, KLF15, KLHDC7A, KLHDC9, KLK10, KLRB1, KLRD1, KLRF1, KLRK1, KNL1, KNSTRN, KNTC1, KYAT3, LAD1, LAMB1, LAPTM5, LARGE2, LAT, LAT2, LAX1, LCK, LCN12, LCN15, LCP2, LGI3, LIFR, LILRB1, LIMD2, LMNB1, LNPEP, LOX, LOXL3, LOXL4, LPIN2, LPP, LRATD2, LRP8, LRRC4, LRRC7, LSP1, LTB, LTF, MAB21L3, MAB21L4, MACF1, MAFF, MAFK, MAL, MAMDC2, MAMLD1, MAP1LC3A, MAP3K1, MAP3K2, MAP4K1, MAP4K2, MAPRE2, MAST3, MATK, MATN3, MBNL3, MCM10, MCM3, MCMDC2, MCOLN2, MDM2, ME1, MEDAG, MEFV, MEGF9, MELK, METTL24, MFAP4, MFAP5, MGAM, MIIP, MKI67, MLPH, MMP16, MMP19, MMP25, MMP9, MMRN1, MPEG1, MPIG6B, MPO, MRC2, MS4A1, MS4A4A, MT-ND1, MT1X, MTERF2, MTHFR, MTRF1, MX1, MXD1, MYBL2, MYL7, MYO1B, MYO1F, MYO1G, MYOC, MYSM1, MZB1, NAALADL2, NAB2, NADSYN1, NAIP, NAP1L2, NBEAL1, NCALD, NCAPG, NCAPG2, NCF1, NCKAP1L, NCKAP5, NCOR2, NCR1, NCR3, NECTIN4, NEK2, NETO2, NFAT5, NFATC4, NFE2, NHSL2, NIBAN1, NKD2, NKG7, NLGN2, NLRC3, NLRC5, NLRP12, NMU, NNMT, NPPC, NR1D1, NRBP2, NRIP3, NRP1, NRROS, NTNG2, NUF2, NUMBL, NUP210, NUSAP1, NXF3, OAZ3, OBSL1, OMD, OPLAH, ORM1, OXER1, P2RX7, P2RY10, P2RY8, P3H3, PADI4, PAG1, PAK3, PALMD, PAPLN, PAPPA, PAQR7, PCDH17, PCLAF, PCNA, PCOLCE2, PCP4, PDE5A, PDE7B, PDE9A, PDGFC, PDIA5, PDK3, PEX11G, PFN2, PGLYRP1, PHIP, PHLDA1, PHLDA3, PHYHD1, PHYHIP, PI16, PI3, PIDD1, PIF1, PIK3AP1, PIK3R3, PIK3R5, PKD2L2, PKHD1L1, PKP3, PLA1A, PLA2G2A, PLA2G4B, PLA2R1, PLAT, PLBD1, PLCB2, PLCD3, PLCG1, PLCL2, PLD1, PLK4, PLTP, PLXDC2, PLXNA2, PLXNA4, PLXNB2, PNMA8A, PNPLA7, PODXL, POLE, POLH, POLQ, POU2AF3, POU2F2, PPARGC1A, PPIL3, PPM1D, PPP1R16B, PPP1R1B, PPY, PRDM1, PRELP, PREX1, PREX2, PRF1, PRG4, PRICKLE1, PRLR, PROCR, PROM2, PRR11, PRR5L, PRSS23, PRSS35, PSAT1, PSD2, PSD3, PSKH2, PSTPIP1, PTN, PTP4A1, PTP4A3, PTPN22, PTPN4, PTPN7, PTPRC, PTPRCAP, PTPRD, PURB, PVRIG, PXMP2, PYGM, PYHIN1, RAB11FIP3, RAB11FIP4, RAB11FIP5, RAB37, RAB44, RAC2, RAC3, RAD51, RAD51AP1, RAD54L, RAG1, RAMP1, RANBP3L, RAP1GAP2, RARRES2, RASAL2, RASAL3, RASGEF1A, RASGRP1, RASGRP2, RASGRP4, RASL11B, RASL12, RASSF2, RASSF5, RASSF6, RBIS, RBM38, RC3H1, RC3H2, RCAN2, RCOR2, RCSD1, RGCC, RGS18, RGS2, RGS5, RGS9, RHAG, RHOH, RHOU, RICTOR, RIN1, RIPOR2, RNF125, RPL22L1, RPL35, RPS15A, RPS19, RPS27A, RPS27L, RPS4X, RRAGD, RRM2, RRM2B, RSPO2, RUBCNL, RUNX1T1, RUNX3, RUSC2, RXFP2, RXRG, S100A12, S100A4, S1PR5, SAMD3, SAMD9, SAMD9L, SASH3, SAT2, SCN1B, SCNN1A, SEC14L4, SELL, SELPLG, SEMA3G, SEMA4D, SEMA6B, SEMA6C, SEMA6D, SEPTIN6, SERINC2, SERPINA3, SERPINB10, SERPINB2, SERPINB5, SERPINE1, SERPINF2, SESN1, SESN2, SETBP1, SETX, SFMBT2, SFXN4, SGCD, SGO1, SGO2, SGPP2, SH2D1B, SH2D2A, SHB, SHC2, SHCBP1, SIRPG, SIT1, SKAP1, SLAMF6, SLAMF7, SLC12A4, SLC1A1, SLC24A4, SLC25A34, SLC25A48, SLC25A53, SLC26A11, SLC2A12, SLC2A13, SLC30A1, SLC30A2, SLC39A14, SLC4A1, SLC4A8, SLC52A1, SLC60A1, SLC6A9, SLC7A4, SLC8A1, SLFN12L, SLIT1, SLPI, SLURP2, SMARCD3, SMG1, SMIM31, SMIM5, SNX22, SOD2, SORBS2, SORCS2, SORL1, SOSTDC1, SOX4, SOX5, SPACA5, SPAG5, SPC25, SPINK2, SPMIP8, SPN, SPON2, SRR, SSTR2, ST3GAL1, ST6GALNAC5, ST8SIA4, STAMBPL1, STAP1, STEAP1, STK17B, STK31, STOML1, STRN, STX19, STX1B, SULF2, SYDE2, SYK, SYPL2, SYT7, SYTL3, TACC3, TAOK1, TAP2, TBC1D10C, TBC1D16, TBX2, TBX21, TBX3, TBXA2R, TCF7, TCTA, TDO2, TESC, TESPA1, TET1, TET2, TEX26, THEMIS, THSD1, TIAM1, TIE1, TIGIT, TIMP1, TK1, TKFC, TLR10, TM4SF5, TM7SF3, TMC8, TMCC2, TMEM119, TMEM144, TMEM156, TMEM255A, TMEM256, TMEM278, TMEM54, TMEM63C, TMEM71, TMPRSS9, TMT1A, TNFRSF10A, TNFRSF10B, TNFRSF25, TNFRSF6B, TNFSF13B, TNFSF14, TNFSF18, TNNC1, TNNI1, TOP2A, TOX, TOX3, TP53INP1, TP63, TRAF3IP3, TRAT1, TREM2, TREML2, TRIAP1, TRIM67, TRIML2, TRIP6, TRMT9B, TROAP, TRPS1, TRPV4, TSACC, TSC22D1, TSPAN12, TSPAN32, TSPAN33, TSPYL2, TSSK4, TST, TTC24, TTK, TUBB1, TUT7, TYMS, TYW3, UBASH3A, UHRF1, UPK1B, USF3, VASH1, VPS13A, VSIG4, VSTM1, VWCE, VXN, WAS, WNK2, WNK3, WNT11, XCL1, XCR1, XG, XRCC2, XRN1, YPEL4, ZAP70, ZBP1, ZC3HAV1, ZC4H2, ZDHHC21, ZGRF1, ZMAT3, ZNF292, ZNF333, ZNF483, ZNF726, ZWINT

Column: mmc2.xlsx-TBI_M_Vs_F_GT3-Unnamed_2
Caption: Document S2. Tables S1–S29
Genes (26): CLEC2B, CNTNAP2, DDX3X, DDX3Y, DYNC1I1, EDAR, EIF1AY, FLRT1, GLI1, HTR1E, IL3RA, KDM5D, KDM6A, MYCN, NOX5, NPY2R, PLP1, RPS4Y1, RPS4Y2, SCN4B, TBL1Y, TRAPPC2, USP9Y, UTY, ZFX, ZFY

Column: mmc2.xlsx-TBI_M_vs_F_veh-Unnamed_2
Caption: Document S2. Tables S1–S29
Genes (7): CLMN, CLMP, GPAM, HNRNPA1L2, SELL, VMO1, VNN2

Column: mmc2.xlsx-TBI_vehicle_vs_GT3_SD4-Unnamed_2
Caption: Document S2. Tables S1–S29
Genes (14): ABCA6, ADCY3, CAMP, CCN4, CHI3L2, CSMD2, FCGRT, INHBB, LPL, MCEMP1, NNMT, P4HA3, RAC2, TC2N

Column: mmc2.xlsx-PBI_Healthy_vs_Vehicle-Unnamed_2
Caption: Document S2. Tables S1–S29
Genes (1339): AADAT, AASS, ABCA4, ABCA7, ABCB9, ABCC5, ABCC8, ABHD8, ABL2, ABLIM2, ACACB, ACAP1, ACE, ACKR1, ACO1, ACOD1, ACOT11, ACSF2, ACSM3, ACTC1, ACVR1C, ADA2, ADAM23, ADAMTS1, ADAMTS12, ADAMTS3, ADAMTS4, ADAMTS5, ADAMTSL3, ADAMTSL4, ADCY7, ADGRD1, ADGRE5, ADGRG3, ADGRG5, ADGRL3, ADGRL4, ADHFE1, ADM, ADRA1A, ADRA2A, ADTRP, AEN, AGAP2, AGXT2, AHNAK2, AHR, AIF1L, AJAP1, AJM1, AKAP5, AKNA, AKR1B10, ALCAM, ALDH1A2, ALDH1A3, ALDH1L1, ALDH3B1, ALPL, ALS2CL, ANGPTL4, ANKRA2, ANKRD2, ANKRD22, ANKRD24, ANKRD29, ANKRD37, ANKRD50, ANKRD6, ANKRD65, ANO4, ANOS1, ANPEP, ANTXR1, ANXA9, AOX1, AP3B2, APBA1, APBA2, APELA, APLNR, APOBEC3B, APOBEC3H, APOL1, APOLD1, AQP5, ARG2, ARHGAP11A, ARHGAP15, ARHGAP20, ARHGAP30, ARHGAP4, ARHGAP45, ARHGAP9, ARHGEF39, ARHGEF40, ARHGEF6, ARL4A, ARMC12, ARPP21, ARRDC2, ARRDC3, ART5, ASCC3, ASPHD2, ASPN, ATOH8, ATP2A3, ATXN1, AVPR2, AZU1, B3GNT2, B4GALT5, B4GALT6, BAALC, BAG3, BANK1, BATF2, BAX, BBC3, BCAT1, BCL6, BCO2, BDKRB2, BEX1, BHLHE41, BICDL1, BIN2, BMP1, BMPR2, BNC1, BNC2, BNIP3, BOK, BPI, BRSK2, BTLA, BUB1B, C17orf113, C1QA, C1QTNF1, C1QTNF2, C1S, C2, C3, C3AR1, C4BPB, C7, CA1, CA14, CA6, CABYR, CACNA1H, CACNA2D3, CACNB4, CALCRL, CAMK4, CAMKK1, CAPN5, CARD11, CARD9, CARMIL2, CARMIL3, CARNS1, CASS4, CATIP, CATSPERG, CBARP, CCDC197, CCDC24, CCDC34, CCDC8, CCDC81, CCDC88B, CCDC92, CCL19, CCL26, CCL4L1, CCL5, CCN1, CCN3, CCN5, CCNG1, CCNJL, CCR3, CCR5, CCR6, CCR7, CD163L1, CD19, CD1C, CD2, CD22, CD226, CD247, CD274, CD28, CD300LB, CD300LF, CD300LG, CD320, CD37, CD3D, CD3E, CD3G, CD4, CD40LG, CD46, CD48, CD55, CD5L, CD6, CD7, CD74, CD79A, CD79B, CD83, CD84, CD8A, CD8B, CD96, CDC25B, CDC37L1, CDC42BPG, CDC42EP4, CDC6, CDCP1, CDH8, CDK1, CDKL1, CDKL5, CDKN1A, CDT1, CEBPD, CEMIP, CEMIP2, CENPF, CENPT, CERS4, CETP, CFAP46, CFAP58, CFAP69, CFH, CFTR, CH25H, CHI3L1, CHRNA1, CHST2, CHST3, CHST4, CIITA, CLDN1, CLDN5, CLEC10A, CLEC2B, CLEC2D, CLEC6A, CLIC4, CLIC5, CLSTN2, CLTB, CLTCL1, CLTRN, CNTN1, COL13A1, COL21A1, COL4A3, COL4A4, COL8A1, COLEC10, CORO1A, CORO6, COX20, CPT1C, CPVL, CR2, CRACR2A, CRB2, CREB3L2, CREM, CRHBP, CRIM1, CRISPLD2, CSDC2, CSF1R, CSKMT, CSRP2, CST7, CTLA4, CTSF, CTSS, CTSW, CTTNBP2, CX3CR1, CXCL10, CXCL8, CXCL9, CXCR2, CXCR3, CXCR6, CYGB, CYP24A1, CYP26B1, CYP27A1, CYP2J2, CYP4B1, CYP4F12, CYS1, CYSLTR2, CYTH4, CYTIP, CYYR1, DAAM2, DACT1, DAPP1, DBP, DCDC1, DCP1B, DDIT4, DDX60, DEF6, DEFB1, DENND1B, DENND1C, DEPP1, DERL3, DGKD, DHCR24, DHRS2, DIRAS2, DISP1, DIXDC1, DKK1, DNAAF4, DNAJB1, DNAJB9, DNAJC21, DNASE2B, DNER, DNMT3A, DOCK10, DOCK2, DOCK4, DOCK8, DOK2, DOK4, DPEP2, DRC11, DSE, DSP, DST, DTL, DTX4, DUOX1, DUSP10, DUSP2, DUSP6, DZIP1L, EAF2, ECHDC3, EDA2R, EDN2, EDNRB, EFCC1, EFNA2, EFNA5, EFNB2, EHD3, EIF4EBP1, ELAPOR2, ELL2, ELOVL6, EME1, EMILIN2, EML5, EMP1, ENDOD1, EOMES, EPB41L4A, EPB41L4B, EPB41L5, EPB42, EPHA2, EPHA7, EPHB1, EPHB6, EPHX2, EPN3, ERAP2, ERRFI1, ESM1, ESRRG, ETFBKMT, EVA1A, EVA1C, EVI2B, EXO1, EXPH5, EZR, F2RL3, F3, FABP5, FADS1, FAM107A, FAM110C, FAM117B, FAM13A, FAM163B, FAM167A, FAM181B, FAM221A, FAM89A, FAM9C, FANCI, FASLG, FAT4, FBN2, FBXL16, FBXO2, FBXO31, FBXO32, FCHO1, FCMR, FCRL1, FCRL3, FCRL5, FCRL6, FDXR, FFAR4, FGD3, FGF9, FGFR1, FGFR2, FGFR3, FILIP1, FIS1, FKBP5, FLT3LG, FLVCR2, FMNL1, FMO2, FNDC5, FOLH1, FOSL1, FOSL2, FOXM1, FOXO3, FOXO4, FPR3, FRAS1, FREM1, FRMD4A, FRZB, FSTL3, FYB2, FZD8, G0S2, GAB3, GABARAPL1, GADD45A, GADD45G, GAL3ST1, GALM, GALNT13, GALNT15, GALNT16, GALNT5, GASK1A, GASK1B, GATA3, GBP3, GBP7, GCA, GCNT1, GCNT2, GDA, GDF15, GEN1, GFI1, GFPT2, GGT5, GIMAP2, GIMAP4, GIMAP6, GIMAP7, GIMAP8, GJA4, GJA5, GJB6, GK5, GLDN, GLI2, GLUL, GMIP, GNA14, GNAZ, GNB3, GNMT, GOLT1A, GPC1, GPCPD1, GPIHBP1, GPNMB, GPR132, GPR137C, GPR155, GPR162, GPR171, GPR174, GPR18, GPR183, GPR37, GPR63, GPR68, GPRC5A, GPSM3, GPX1, GPX3, GRAMD2A, GRAP2, GRB10, GRB7, GRID1, GRIN2C, GRN, GSG1L, GUCA2A, GVQW3, GZMB, GZMK, GZMM, H1-2, HAL, HAS1, HAS2, HCST, HDAC9, HEATR5A, HECW2, HEY1, HHAT, HIF3A, HLF, HMGB3, HOMER1, HOXB5, HPGD, HPS5, HRH2, HROB, HS3ST5, HSD11B2, HSD3B7, HSPA4L, HSPB8, HTR1F, HVCN1, ICOS, ID2, IDH2, IFIT1, IFNG, IGF2, IGFBP2, IGFBP5, IGFBP6, IGFL3, IGSF9, IHH, IKBKB, IKZF1, IKZF2, IKZF3, IL10RA, IL12RB1, IL12RB2, IL18, IL18R1, IL18RAP, IL1R1, IL1R2, IL1RAP, IL2RA, IL2RB, IL2RG, IL33, IL33R, IL4R, IL6R, IL7, ILDR2, INCENP, INKA1, INPP1, INPP5B, INPP5D, INSR, INSYN2A, IP6K2, IPCEF1, IQSEC1, IRAG2, IRAK3, IRF1, IRF4, IRF7, IRF8, ISLR, ISLR2, ISM1, ISYNA1, ITGA10, ITGA4, ITGA9, ITGAL, ITGB2, ITGB7, ITIH5, ITK, ITLN1, ITPKC, JAKMIP1, JCHAIN, JPH1, KANK1, KANK3, KCNA3, KCND3, KCNH2, KCNJ15, KCNK10, KCNMB3, KCNQ1, KCNS3, KCTD12, KCTD3, KHDC1L, KHDRBS3, KIAA1671, KIF11, KIF12, KIF21B, KIF26A, KIF26B, KIF7, KIFC1, KITLG, KLF12, KLF15, KLF9, KLHL33, KLHL6, KLK10, KLK11, KLK8, KLRD1, KLRF1, KLRG1, KLRK1, KRABD2, KRT16, KRT18, KRT19, KRT5, KSR1, KYAT1, KYAT3, L1CAM, LAMB1, LAMB4, LAPTM5, LAT, LAX1, LCK, LCN15, LCN2, LCN8, LCP2, LGI3, LIFR, LIMD2, LIN7A, LIPE, LMBR1, LMTK1, LNPEP, LOX, LPAR1, LPIN2, LPXN, LRAT, LRATD2, LRFN5, LRIG1, LRP3, LRRC32, LRRC4, LRRC8A, LRRN4, LRRN4CL, LSP1, LSS, LTA4H, LTB, LTK, LURAP1, MAB21L3, MAB21L4, MACF1, MAFF, MAFK, MAMDC2, MAOA, MAP1B, MAP1LC3A, MAP2, MAP2K6, MAP3K1, MAP3K15, MAP4K1, MAP4K2, MAPK4, MARK3, MARVELD1, MAST3, MAST4, MATK, MATN3, MBNL3, MBOAT1, MCEMP1, MCF2L, MCM2, MCMDC2, MCOLN2, MDFI, MDM2, ME1, MEDAG, MEGF6, MEGF9, MELTF, MFAP3L, MFAP4, MFAP5, MICAL1, MIS18BP1, MLANA, MLPH, MMP16, MMP19, MMP8, MPEG1, MPIG6B, MPPED1, MRAP, MRC2, MRPL14, MS4A1, MS4A4A, MS4A6E, MSLN, MST1, MT-ND1, MT1X, MT2A, MTCP1, MTHFR, MUC1, MVB12B, MVD, MX2, MYCT1, MYO1B, MYO1F, MYO1G, MZB1, NADSYN1, NCAPH, NCEH1, NCF1, NCF2, NCKAP1L, NCKAP5, NCOR2, NCR3, NDNF, NDST3, NECTIN1, NEFL, NEFM, NEURL1, NFAM1, NFKBID, NGFR, NHERF2, NHERF4, NHSL2, NIBAN1, NID1, NKG7, NKX2-8, NLRC3, NLRC5, NLRP3, NMT2, NMU, NNAT, NNMT, NOCT, NOS1, NOTUM, NPNT, NPPC, NPTX1, NR1D1, NR4A3, NRBP2, NRIP3, NRP1, NRROS, NRXN1, NSG1, NT5C, NT5DC2, NTAQ1, NTN4, NTNG2, NTRK2, NUDT11, NUMBL, NUP210, NXF3, NXPH2, OAS1, OAS2, OAZ3, OLFM4, OLFML2A, OMD, OPLAH, OR6K3, ORAI2, OSM, OSMR, OXER1, P2RX1, P2RX7, P2RY10, P2RY6, P2RY8, PAG1, PAK1, PAK3, PALMD, PAMR1, PAPPA, PARD6B, PARVG, PC, PCBP3, PCDH17, PCED1B, PCNA, PCOLCE, PCOLCE2, PCP4, PCSK9, PCYT1B, PDE3A, PDE5A, PDE9A, PDGFC, PDIA5, PELI3, PGC, PHKG1, PHLDA1, PHLDA3, PHLDB2, PHYHD1, PHYHIP, PI16, PI3, PIDD1, PIGA, PIK3CG, PIK3R3, PIK3R5, PIPOX, PKDCC, PKHD1L1, PKIA, PKMYT1, PKNOX2, PKP1, PLA1A, PLA2G2A, PLA2R1, PLAAT4, PLAT, PLB1, PLCB2, PLCB4, PLCG1, PLCL2, PLEK, PLEKHA7, PLEKHG2, PLEKHG6, PLPP3, PLVAP, PLXDC2, PLXNA4, PLXNB2, PLXND1, PODN, POLH, POLQ, PPARG, PPM1D, PPP1R9B, PPY, PRAG1, PRCP, PREX1, PRF1, PRG4, PRICKLE1, PRIMA1, PRKAR2B, PRLR, PROCR, PROSER2, PRR15, PRR15L, PRR5L, PRSS23, PRSS35, PSAPL1, PSD2, PSMB10, PSMB9, PSTPIP1, PTGER4, PTGIS, PTK7, PTN, PTP4A1, PTP4A3, PTPN21, PTPN22, PTPN7, PTPRC, PTPRCAP, PURB, PVRIG, PYHIN1, QRICH2, RAB11FIP3, RAB11FIP4, RAB27B, RAB30, RAB37, RAC2, RAC3, RAD51, RAD51AP1, RAG1, RAMP1, RANBP3L, RAPGEF3, RAPGEFL1, RARB, RASAL3, RASGEF1A, RASGRF1, RASGRP1, RASGRP2, RASGRP3, RASL11B, RASL12, RASSF2, RASSF5, RASSF6, RASSF9, RBBP8NL, RBIS, RCAN1, RCAN2, RCOR2, RDH10, RERGL, RGCC, RGS9, RHOH, RHOU, RHPN2, RILPL1, RIN1, RNASE1, RNF213, RNF227, ROBO2, ROR2, RPL22L1, RPS15A, RPS19, RPS27A, RPS27L, RRAGD, RRM2, RRM2B, RSPO1, RSPO2, RTKN2, RTN1, RUBCNL, RUNX1T1, RUNX3, RUSC2, RXFP2, S100A13, S100A4, S100A8, S100A9, S1PR1, S1PR5, SACK1B, SACK1E, SAMD3, SAMD9, SARM1, SASH3, SCARB1, SCEL, SCML4, SCN1B, SCNN1A, SCTR, SDC4, SDK1, SDK2, SEC14L4, SELP, SELPLG, SEMA3E, SEMA3G, SEMA5A, SEMA6B, SEMA6D, SEPTIN6, SERINC2, SERPINB5, SERPINB8, SERPINE1, SERPINE2, SERPINF1, SERPINF2, SERPING1, SERTM1, SESN1, SESN2, SESN3, SETBP1, SETD6, SH2D1A, SH2D1B, SH2D2A, SH3BP1, SH3BP4, SH3TC2, SHB, SHC2, SIDT1, SIGLEC10, SIGLEC16, SIRAL2, SIRPG, SIT1, SKAP1, SLAMF6, SLAMF7, SLC15A2, SLC16A1, SLC16A12, SLC1A1, SLC1A2, SLC20A1, SLC22A23, SLC22A3, SLC23A2, SLC24A3, SLC24A4, SLC25A53, SLC26A4, SLC2A12, SLC2A4, SLC30A1, SLC30A2, SLC34A2, SLC35G2, SLC38A2, SLC39A14, SLC39A8, SLC49A3, SLC4A5, SLC52A1, SLC5A7, SLC60A1, SLC6A4, SLC7A1, SLC7A4, SLC7A8, SLC8A1, SLCO2A1, SLCO4A1, SLFN12L, SLIT1, SLPI, SLURP2, SMAD9, SMARCD3, SMC6, SMIM2, SMIM5, SMPD3, SMTNL2, SNPH, SNX22, SOD2, SORBS1, SORBS2, SORCS2, SORD, SORL1, SOSTDC1, SOX18, SOX4, SP6, SPAG5, SPATA13, SPATA20, SPEG, SPIN4, SPINK2, SPIRE2, SPMIP8, SPN, SPON2, SPRED1, SPRY1, SPSB1, SPTA1, SQLE, SRL, SRR, SSTR2, ST3GAL1, ST6GAL1, ST6GALNAC5, ST8SIA4, STAB1, STAC3, STAG3, STAMBPL1, STAP1, STAT1, STEAP1, STEAP2, STK17B, STK31, STK32B, STK35, STMN3, STON2, STX1B, SUFU, SULF2, SULT2B1, SUSD2, SYDE2, SYN1, SYNE2, SYNPO2L, SYT7, SYTL5, TAC1, TACC3, TAPBPL, TATDN1, TBC1D10C, TBC1D16, TBX18, TBX2, TBX21, TCEAL4, TCF7, TEK, TENM3, TESPA1, TET1, TEX26, TFCP2L1, TGFBI, TGM1, THBS2, THEMIS, THEMIS2, THSD1, THSD4, TIAM1, TIE1, TIFA, TIGIT, TIMP1, TIPE2, TLNRD1, TLR10, TLR3, TM4SF1, TMC8, TMEM120B, TMEM132A, TMEM144, TMEM150B, TMEM156, TMEM170B, TMEM236, TMEM26, TMEM273, TMEM278, TMEM37, TMEM38A, TMIGD3, TMSB15B, TMT1A, TNFRSF10A, TNFRSF10B, TNFRSF25, TNFRSF6B, TNFRSF8, TNFSF13B, TNFSF14, TNNC1, TNNI1, TNNT2, TNS4, TOB1, TOX, TP53I11, TP53INP1, TPPP3, TRABD2A, TRAF3IP3, TRANK1, TRAT1, TREM1, TRERF1, TRIAP1, TRIL, TRIM40, TRIM45, TRIM58, TRIM62, TRIM67, TRIP6, TRPA1, TRPV2, TSC22D1, TSC22D3, TSPAN12, TSPAN32, TSPAN33, TSPYL2, TTC24, TTC36, TTLL1, TUBB1, TXN, TXNIP, TYMS, TZMP1, UBA7, UBASH3A, UCP2, UPK1B, USF3, USP2, UTRN, VANGL2, VAV1, VDR, VEGFA, VEGFC, VEPH1, VILL, VIPR2, VLDLR, VNN1, VSIG4, VWCE, VXN, WAS, WDFY4, WNK3, WNT10A, WNT11, WNT2B, WNT5A, WNT7A, WT1, WWC2, XCR1, XG, XRCC2, YBX3, YPEL4, ZAP70, ZBP1, ZBTB12, ZBTB16, ZC3HAV1, ZC4H2, ZDHHC15, ZDHHC23, ZEB2, ZMAT3, ZNF106, ZNF30, ZNF385A, ZNF385C, ZNF483, ZNF711, ZNF726, ZNF827, ZSCAN2, ZSCAN31
